Paper: PMC11234022
Source: Rummagene, which extracts columns of genes from supplementary tables. Genes are given as human symbols even where the study used another organism, and not in the table's order.

Column: main.nxml-Table_1-Chemokines_Cytokines
Genes (11): IL10, CXCL6, PPBP, CCL20, CXCL1, IL6, CXCL10, IL17A, CXCL5, CCL2, IL22

Column: main.nxml-Table_1-Receptors
Genes (7): CCR2, CCR6, IL17RA, CXCR3, CXCR2, IL6R, TNFRSF1A
